Paper: PMC7523110
Source: Rummagene, which extracts columns of genes from supplementary tables. Genes are given as human symbols even where the study used another organism, and not in the table's order.

Column: media-2.xlsx-ADPr-Unnamed_1
Caption: proteins (23) are statistically enriched with ADP-ribosylated substrates (p=0.0096, Chi-square test with continuity correction) (**Supplementary Data S2**)  Supplementary Data S2: Enrichment analysis of ADP-ribosylated that interacts with SARSCoV-2 proteins based on “Gene Ontology: Biological Process” pathways
Genes (179): AATF, ACAD9, ACADM, ACSL3, AGPS, AKAP8, AKAP8L, AKAP9, ANO6, AP2A2, AP2M1, AP3B1, ARF6, ATP1B1, ATP5MG, ATP6V1A, BCS1L, BRD2, BRD4, BZW2, CCDC86, CENPF, CEP250, CEP350, CEP43, CHMP2A, CLCC1, CLIP4, COLGALT1, COMT, CRTC3, CSDE1, CSNK2A2, CUL2, CWC27, CYB5B, CYB5R3, DCAKD, DDX10, DDX21, DNAJC11, DNMT1, ECSIT, EIF4H, ELOB, ELOC, EMC1, ERC1, ERGIC1, ERP44, ETFA, EXOSC2, EXOSC3, EXOSC8, FAM162A, FBN1, FKBP10, FKBP15, G3BP1, G3BP2, GGH, GHITM, GIGYF2, GNB1, GOLGA2, GOLGA3, GOLGB1, GPX1, GRIPAP1, GRPEL1, GTF2F2, HDAC2, HEATR3, HMOX1, HYOU1, IDE, IMPDH2, ITGB1, LARP1, LARP4B, LARP7, LMAN2, MAP7D1, MARK1, MARK2, MAT2B, MDN1, MEPCE, MOGS, MOV10, MPHOSPH10, MRPS2, MRPS25, MRPS27, MRPS5, MTARC1, MTCH1, NDUFAF1, NDUFB9, NEK9, NGDN, NHERF1, NIN, NOL10, NSD2, NUP210, NUP62, NUP88, NUP98, NUTF2, PABPC1, PABPC4, PCNT, PIGS, PITRM1, PKP2, PLD3, PLOD2, PMPCA, PMPCB, POFUT1, POGLUT3, POLA1, POLA2, PRKAR2A, PRRC2B, PSMD8, RAB10, RAB14, RAB18, RAB1A, RAB2A, RAB5C, RAB7A, RAB8A, RAE1, RALA, RAP1GDS1, RBM28, RBX1, RDX, REEP5, REEP6, RHOA, RPL36, RRP9, RTN4, SAAL1, SBNO1, SCCPDH, SLC27A2, SLC30A7, SLU7, SNIP1, SPART, SRP19, SRP54, SRP72, STOM, STOML2, SUN2, TARS2, TBCA, TCF12, TIMM29, TLE5, TMED5, TOMM70, TOR1AIP1, TRMT1, TSLIG3A, UBAP2, UBAP2L, UPF1, USP13, USP54, ZC3H18, ZNF318, ZNF503

Column: nihpp-2020.09.24.298851.nxml--PARP_Enzyme
Caption: (e.g. analog-sensitive PARP approaches), 65% of database entries include the information of enzyme-substrate specificity (**Table 2**)  Number of unique proteins modified by each PARP enzymePARP1PARP10PARP2PARP3PARP11PARP14Other PARPs
Genes (6): PARP1, PARP10, PARP11, PARP14, PARP2, PARP3

Column: media-3.xlsx-Sheet1-Gene_Name
Caption: within the automodification domain of PARP1 were identified in more than 10 independent studies (**Supplementary Data S3**)  Supplementary Data S3: Domains in which ADP-ribosylated residues are found, among the sites identified as ADP-ribosylated by at least two publications
Genes (86): AHCTF1, ALYREF, B2M, BAZ1B, CASC3, CBX1, CBX4, CEBPG, CFL1, DDX21, DDX23, DDX5, DHX15, DKC1, DNMT1, FBL, FEN1, FIP1L1, FOXC1, FUS, GAR1, GTF2E2, H1-4, HDGF, HMGA1, HMGB1, HNRNPA0, HNRNPA2B1, HNRNPK, HNRNPL, HNRNPR, HNRNPU, HNRNPUL1, HSPB1, JUND, KIF20A, KRT10, LIG3, LMNA, MACROH2A1, MAZ, MDC1, MKI67, NAT10, NOLC1, NPM1, NSD2, NUCLEOLIN, NUMA1, NUSAP1, P4HB, PARP1, PARP10, PARP2, PARP3, PDIA3, PHF6, POU2F1, PPP1R10, PSIP1, RBM28, RBMX, RBMXL1, RBMXL2, REXO4, RFC1, RPS27A, SFPQ, SKP1, SMC3, SMC4, SMC6, SPTY2D1, SUPT5H, SYNCRIP, TAF15, THRAP3, TMPO, TXNDC5, UBTF, WBP11, WDR74, XPC, YY1, ZNF512, ZNF638
